Source: Rummagene, which extracts columns of genes from supplementary tables. Genes are given as human symbols even where the study used another organism, and not in the table's order.

Genes (5): SLC40A1, SLC31A2, CUTC, TFRC, TF
Column: main.nxml--Target_gene
Caption: were designed in NCBI using the chick gene sequence to produce an amplification product (**Table 3**)  Sequence of primers for real-time PCRDMT1TFTFRCFPN1CUTCCTR1CTR2β-actin

Paper: PMC8245798
